Paper: PMC12266756
Source: Rummagene, which extracts columns of genes from supplementary tables. Genes are given as human symbols even where the study used another organism, and not in the table's order.

Column: ACEL-24-e70044-s001.xlsx-Table_2_Treg_DE-Unnamed_1; ACEL-24-e70044-s001.xlsx-Table_2_Treg_DE-Unnamed_2
Genes (224): ADA, ADGRE1, ANXA5, APOBEC3G, ARG1, ARL4C, ATF6B, AURKB, B3GAT1, BACH2, BCL2, BCL2A1, BCL6, BIN2, BIRC3, BLNK, BTG1, BTLA, CASP5, CBLB, CCL20, CCL4, CCL5, CCR2, CCR3, CCR4, CCR5, CCR7, CCR8, CCR9, CD14, CD1C, CD2, CD200, CD22, CD244, CD247, CD27, CD28, CD300A, CD37, CD38, CD3D, CD3E, CD3G, CD40, CD44, CD48, CD5, CD52, CD6, CD63, CD69, CD70, CD74, CD79A, CD79B, CD86, CD8A, CD8B, CD9, CHI3L2, CNOT2, CR2, CST7, CTLA4, CTSW, CX3CR1, CXCL16, CXCL5, CXCR3, CXCR4, CXCR5, CXCR6, DOCK8, DUSP1, DUSP4, EBF1, EGR1, ENTPD1, EOMES, F5, FASLG, FCER1G, FCER2, FCGR3A, FCN1, FOSB, FOXO1, FOXP3, FTH1, FUT4, FYN, GAB2, GAPDH, GIMAP2, GIMAP5, GNAI2, GNLY, GZMA, GZMB, GZMH, GZMK, HAVCR2, HLA-A, HLA-DMA, HLA-DPA1, HLA-DQB1, HLA-DRA, ICAM1, ICOS, IER3, IFNG, IFNGR1, IKZF1, IKZF2, IL12A, IL12RB1, IL12RB2, IL15, IL15RA, IL18R1, IL18RAP, IL23R, IL2RA, IL2RB, IL32, IL4R, IL7R, IRF8, ITGA4, ITGAE, ITGAM, ITGAX, ITGB2, JCHAIN, JUN, JUNB, KIR2DL1, KLRB1, KLRC1, KLRC3, KLRF1, LAG3, LAIR2, LAMP3, LAP3, LAT2, LCK, LEF1, LGALS1, LGALS3, LGALS9, LILRB4, LIPA, LRRC32, LTA, LTB, MCM2, MCM4, MS4A1, MYC, MZB1, NAMPT, NCR3, NINJ2, NKG7, NT5E, PASK, PAX5, PCNA, PDIA4, PDIA6, PIK3AP1, PMCH, POU2AF1, PRDM1, PRF1, PSEN1, PTPRC, PTTG2, RGS1, RORA, RORC, RPN2, RUNX3, S100A10, S100A12, S100A9, SELL, SELPLG, SLC25A37, STAT1, STAT3, STAT4, STAT6, TBX21, TCF7, TGFB1, TGFB3, TIGIT, TMEM97, TNF, TNFRSF13C, TNFRSF25, TNFRSF4, TNFSF13, TNFSF13B, TNFSF8, TOP2A, TRAT1, TRIB2, TSPAN32, TXK, TYMS, UBE2C, VNN2, VPREB3, VPS28, XBP1, YBX3, ZAP70, ZBTB16, ZNF683
